Gene lists read by software from the paper's tables and supplementary files (Rummagene). Names were converted to human gene symbols, whatever the organism studied; row order is not kept.

Genes (8): ATP5PF, F10, F2, F3, F5, F7, F8, F9
Column: bsr-41-bsr20203497.nxml--Family
Caption: be compound heterozygous or homozygous for variants in ABCA4, consistent with our filtering criteria (**Table 2**)  ABCA4 mutations identified by next-generation sequencing analysesF1F2F3F4F5F6F7F8F9F10

Paper: PMC8173525
